Paper: PMC3199120
Source: Rummagene, which extracts columns of genes from supplementary tables. Genes are given as human symbols even where the study used another organism, and not in the table's order.

Column: JBB2011-193052.nxml--D
Caption: supplementary material available online at doi:10.1155/2011/193052. The components of each complex are shown in **Table 1**  Identification results of HSP-associated protein complexesAlpha-actinin-4HSP90HSP90-betaBiPHSP71ERp57ERp5HSP60LDH-A
Genes (5): PDIA3 HYOU1 ME2 HSPA8 HSP90AB1

Column: JBB2011-193052.nxml--F
Genes (5): PDIA3 HSPD1 HSPA8 HSP90AB1 LDHA
